Gene lists read by software from the paper's tables and supplementary files (Rummagene). Names were converted to human gene symbols, whatever the organism studied; row order is not kept.

Genes (8): DPYSL2 PDLIM7 PDLIM3 PAM LGALS3 ARID5B KLF2 FSCN1
Column: fimmu-13-994019.nxml--Gene
Caption: According to the coefficients ( **Table 1**)  Results of LASSO regression analysis. lasso, least absolute shrinkage and selection operatorPDLIM3PAMPDLIM7FSCN1DPYSL2ARID5BLGALS3KLF2

Genes (6): LGALS3 PDLIM3 PDLIM7 PAM GAPDH FSCN1
Column: Table_1.docx-2-
Caption: the univariate Cox regression analysis revealed nine genes associated with the HCC prognosis ( **Supplementary Table S7**)  Results of univariate Cox regression analysis  Click here for additional data file

Genes (50): COL8A2 PLA2G5 CYS1 FCER1A FCN3 GSTM4 EPHA2 MEGF6 CTSK OLFML3 ID3 CAPN2 KIAA0040 FMOD COL11A1 PBX1 HEYL PLXDC2 LBH COLEC11 NIBAN1 OLFML2B COL16A1 TTC32 SLC9A1 CCN1 PODN MFAP2 PRELP SELP FBLIM1 RGS4 TACSTD2 NES EMILIN1 ACKR1 PXDN DPT MXRA8 PDPN TINAGL1 MOV10 KCNS3 AKT3 C1orf198 NEXN VSNL1 MAP3K6 F3 ECM1
Column: Table_1.docx-3-SAMD11

Genes (50): SPON1 CHST1 TUBA1A ARHGEF17 MYOF TLX1 LRRC32 CREB3L1 CPXM2 PLAU C11orf96 ADRA2A DDIT4 ALOX5 CD248 EFEMP2 MCAM ACTA2 FJX1 FOSL1 FIBIN MARVELD1 PAMR1 FLNA THY1 MGP UNC5B P3H3 NRGN VWCE ENDOD1 TAMALIN TAGLN GALNT18 PDE3A MMP7 PRSS23 RERG TP53I11 CTBP2 B4GAT1 CALHM2 PALD1 EGR2 ARID5B DKK3 CHST3 PDGFD CH25H LRFN4
Column: Table_1.docx-3-CXCL12

Genes (50): AQP1 B3GALT4 ID4 EGR1 LAMA4 COL10A1 EDIL3 PDGFRB FNDC1 MAP1B SFRP4 GABRP F2R SH3RF2 MDFI SPRY4 GLO1 SLC12A2 PDGFA THBS2 MOXD1 PDLIM7 C7 GPX8 SPARC CXCL14 FSCN1 GFPT2 CRHBP LAMA2 CCN2 SLIT3 SMOC2 EDN1 PAM ESM1 VCAN VIM FOXC1 RCAN2 NCOA7 INMT LIFR AP3S1 COL12A1 MCUR1 F2RL2 DPYSL3 ADAMTS2 STING1
Column: Table_1.docx-3-MYO10

Genes (50): ARRDC2 SLC44A2 FSTL3 NLGN2 TUBB6 PIEZO1 MTMR4 SPNS2 MFAP4 PTPRS BGN METRNL C1QTNF1 JUNB TTYH2 ISYNA1 COMP SGCA ABR NXN SLC38A12 C17orf58 ONECUT2 TIMP2 ADAMTS10 TPM4 TBX2 TMEM97 RNF135 RAB31 MRC2 LRRC45 CLEC4G CDR2L NOTCH3 FZD2 CCL2 ACACA KCTD15 TBXA2R MYO1D NGFR PMP22 PALM FN3KRP KLF2 DPEP1 SYDE1 COL1A1 CNN1
Column: Table_1.docx-3-CRISPLD2

Genes (50): LMCD1 COL6A3 THNSL2 ITGA9 FRZB FHL2 SERPINE2 HTRA3 PLXND1 HEG1 IGFBP7 HYAL3 SFRP2 PDLIM3 NPY1R AFAP1 SHISA3 EPHA3 RND3 ADCY5 SOD3 DES CYBRD1 EFEMP1 FZD8 FBLN2 PDGFRA APOD CLDN11 NRP2 FILIP1L COL8A1 FSTL1 KCTD6 CCDC80 BAP1 ARHGEF3 EDNRA HAND2 KCNE4 PCOLCE2 GPBAR1 PTH1R COL3A1 COL5A2 IFRD2 LXN ANTXR1 IGFBP5 P3H2
Column: Table_1.docx-3-EHD3

Genes (50): LTBP2 CSPG4 LDAF1 LGALS3 ISLR SMIM10 FBLN5 B3GNT9 FBN1 TGFB3 VASH1 POSTN MYH11 MMP2 MYO1E CEMIP TMEM119 JAG2 LOXL1 NFATC4 MSRB3 FHOD1 CDH11 THBS1 IGFBP6 JDP2 BDKRB2 RRAD ARHGEF25 COL4A2 SLCO3A1 KCTD12 FOS ITGBL1 ELK3 RASL12 MFGE8 LUM CHSY1 DCN IL34 TPPP3 TRPV4 PGF CACNA1H MMP14 IQGAP1 GPRC5B TPM1 COL4A1
Column: Table_1.docx-3-KRT7

Genes (49): PLAT PTPRN2 ADAMTS13 CCL21 GAS1 STMN2 ANXA1 ROR2 ANGPTL2 CAV1 COL14A1 DEFB1 OGN NOS3 LAMC3 LRRC17 NIBAN2 PTN ASPN COL1A2 TNC ELN TCEAL3 SCARA5 TSPYL5 SEMA3C TRIM24 LPAR1 OLFM1 CTHRC1 CCL19 RNF122 COLEC10 AIF1L SULF1 CERCAM PTGDS GEM ADAMTSL2 NRARP HGF FGFR1 NPDC1 LAMB1 COL5A1 RECK DPYSL2 LOXL2 CCDC3
Column: Table_1.docx-3-AEBP1

Genes (47): SCML1 MYL9 PTGIS EHD2 KIZ PDGFB CCN5 CLIC6 A4GALT SUSD2 THBD FOSB MYADM HSPB6 ARMCX1 ZFP36 GGT5 PPP1R14A PPP1R15A ID1 CLEC11A CLIP3 LTBP4 SNAI1 RAI2 MXRA5 EFNB1 SRPX PMEPA1 CDC42EP5 FOXA2 ARMCX2 SRPX2 SCARF2 TAFA5 CPXM1 STMN3 RCN3 COL6A1 AXL SULF2 TIMP1 COL6A2 RASSF2 PROCR JAG1 FOXS1
Column: Table_1.docx-3-HAMP

Genes (251): IL10 CYBA RPL12 CD83 CYRIB MPEG1 ZNF385A CACNA2D3 TMSB10 ITGB2 TYROBP CNPY3 RNASET2 LAT2 TLR2 RILPL2 IL1B P2RY13 HLA-DPA1 MNDA SYK RPL28 CCR1 HLA-DQA2 RAB31 LILRA2 LILRB4 RNASE6 ALOX5 ARPC3 GPAT3 HLA-DMB MACROH2A1 CD1E MS4A6A CLEC7A HLA-DMA CD86 FCN1 SPINT2 CCL3L3 MS4A7 RPS11 CFP PHACTR1 LILRA5 RGS18 IGSF6 HLA-DQB2 FTH1 C1QC PPIF VMO1 EVI2B ARPC1B CLEC4E IDO1 FYB1 THEMIS2 SRGN IL1RN ZEB2 HAVCR2 RPL10 FPR1 OSM EREG RTN1 S100A8 HLA-DQA1 MSR1 PLAUR LILRB2 OGFRL1 CD300E WDFY4 HACD4 CD74 RPS24 CHMP1B CLEC12A LILRB3 CD53 PPT1 C5AR1 FCGR3A PRAM1 EVI2A CCRL2 CLEC10A SH3BGRL3 NR4A3 FGL2 PLEK AOAH CD14 LRRC25 C1orf162 EPB41L3 FCGRT LCP1 FCER1G GPR34 REL TBXAS1 CSF2RA STX11 HMOX1 RAB20 FGR TMSB4X NCF2 CD300C HCST LAIR1 CXCL16 LGALS2 ACP5 LSP1 SPI1 PYCARD PSAP COTL1 AP1S2 FPR3 CAPG RNF130 HCLS1 MS4A4A ITGAM VSIG4 GLIPR1 CD37 FGD2 CTSS SLC31A2 PLD4 HLA-DRB5 RGS10 ARRB2 F13A1 ADA2 GPR183 EMILIN2 CD300A CPVL TIPE2 CYBB IER3 HLA-DOA PABPC1 C1QA CST3 JUN FCGR2A CD48 CD4 OAZ1 LST1 CD68 IFI30 TREM2 JAML SLC1A3 LCP2 HLA-DPB1 SCIMP TREM1 CTSZ CCL3 GPNMB SOD2 CTSB CORO1A NFKBID LY86 CLEC4A S100A9 PTAFR TNNI2 MMP9 CD72 NAMPT GSTP1 GRN CD33 GPX1 PTPRE CSF1R SAMHD1 CLEC5A ITGAX CD1C CD163 PLA2G7 NPC2 CSTA HLA-DRA ADGRE2 SLC7A7 CD84 SLAMF8 SAT1 OTULINL C3AR1 C19orf38 LYZ HLA-DRB1 S100A11 FOLR2 CFD DOK2 PLBD1 FCER1A MAFB UBA52 CTSH OSCAR CSF3R CD300LF VAMP8 PILRA G0S2 FCGR1A UCP2 LGALS9 HCK NLRP3 GNA15 TNFSF13B CLEC9A IL18 KYNU BCL2A1 RPS2 RAB7B COXFA4L3 FTL LAPTM5 HLA-DQB1 RPS9 TFEC CD44 GPSM3 NAIP OLR1 CXCL8 C1QB CALHM6 PARVG IRF8
Column: Table_1.docx-4-AIF1

Genes (246): NHERF2 CFI NEXN LRP1 MACF1 FZD4 GLO1 NOSTRIN JAM2 CTSF FABP5 BBX CLDN5 SLC44A2 CAMK2N1 RPS18 KDR CYB5R3 LDHB PPP1R18 LTBP4 CCDC88A TALDO1 NT5C3B SOD3 KRT18 APBB2 VAMP2 COX6B1 GNAI1 AKR1C3 S100A13 MRPL32 RAPGEF5 SCNM1 POU2F2 CCPG1 IPO11 MAP3K2 TGFBR2 MPDZ PRMT1 CLMN B4GALT3 CLIC4 PBX1 RBFOX2 SPAG4 EEF1A1 UNC119 MYCT1 ODF2L RUNX1 CYYR1 FAM174A OPN3 LAMTOR2 PROCR INSR TXNDC15 BLOC1S1 STMP1 CREB3L2 AOPEP ERG KLF9 PPP1CA COLEC11 PLAU TMEM88 AFDN FABP4 JUP PDK4 ARPC1A ARMCX3 SLC40A1 EIF3H MSI2 RAB30 BTNL9 JCAD RSBN1L PAM ATP6AP1 OLFML2A RCAN2 HSPA8 NDFIP2 PCBP1 IFITM1 FAM3C CHN2 EPS8 GJA1 SPATS2 TAOK3 LSM6 PLPP5 PPP1R12B GNG12 BMP2K NSD3 RPL37A TP53I11 NUAK1 COL3A1 SELENBP1 HEYL FUCA1 ANGPTL4 ATF5 SYNPO MIF SREK1 CAP1 COMMD6 KCNJ8 POMP C5orf24 PTN GRB10 FKBP10 PCBP2 PLA2G5 UQCR10 ZFYVE16 FSTL1 TPMT F2R PCSK7 FHL1 TSPAN9 EFEMP2 DAPP1 PCYOX1 HSD17B11 FNBP1L FKBP15 SRP14 RCN2 PTPN18 GSTA4 MAP4 NES AGT HSPE1 HTRA1 PGD SRPRA FGD4 PTPRM CSNK1E F10 DKK3 HOXB2 SUN1 NUDT4 H1-0 MPRIP MBNL2 GRK5 COL15A1 RPS27L RHOA A4GALT SGCB MINDY2 MTPN ADH5 ACER3 YES1 DOCK6 PRXL2A SYNPO2 BCAR1 C11orf96 EPN2 PDLIM3 FAM167B PLCB1 FBXO32 IRS2 CDC42SE2 B4GALT1 TMEM59 VGLL4 KTN1 H2AC6 PLEKHA2 JCHAIN TMEM223 CRISPLD2 SATB1 TBX2 SVIP LRRC32 PCOLCE CAPZB ICAM2 HACD3 NCOR2 PLD3 MMRN2 VPS35 PLEKHB2 CCDC50 TIE1 HCFC1R1 MYH11 GNAQ RTF1 ATP5MF MYO1C LIMS2 PCGF2 IL10RB C1QTNF1 ANXA6 MAP3K7CL MALL FBLIM1 TRMT6 WASL PLTP TAGLN STC1 GSTM3 REX1BD NRN1 SYNE1 SNAP23 NOP10 LACTB GFOD2 IFI6 CFAP36 ACTG1 RCN1 ATP5F1D ENPEP EIF3K COL6A1 CALU FMO3 COX4I2
Column: Table_1.docx-4-CLIC1

Genes (247): ADCY7 LDB2 RPS13 MOB1A PRDX4 PLPP1 RPL34 ALDH3B1 MCAM EIF1 MCUB MOB3A SLC25A4 CALM2 DNAJB4 IGFBP5 KLF4 B2M ALOX5AP PPP1R14A ID1 COL6A2 ITGA1 SORL1 ETS1 ACTN4 RPL18 APOC3 ZEB1 RASSF2 MAP1B RPSA MYLK IRAK3 SERPINA1 MITF ADISSP HBEGF S100A6 BLVRA IL4I1 AKR1B1 CD52 BGN CCDC85B FN1 TWF2 ARHGDIB JAG1 EHD2 EMCN TJP1 PLXDC2 TRAF1 BEST1 MILR1 ATP6V0D1 RPS10 TCIM HEXB EGR1 RASSF4 CD79A EFNA1 ATG3 PLAC8 DUSP2 TM4SF1 SIRPA HSPG2 CAVIN3 APP CREBL2 ABCA1 PDE4B S100A16 GJA4 SARAF PTP4A3 STOM COX7A1 TCF4 CLEC14A KIAA0930 OSTF1 SORBS2 ITGB1 TNS2 ADAMTS1 COBLL1 RACK1 HSP90AB1 ENO1 RNH1 MFGE8 FOSL2 OCIAD2 TFPI EMP2 SOCS2 THAP2 PLS3 PALMD IL6R TSC22D1 M6PR FBXO34 SELENOS HSP90AA1 CCN1 PTP4A2 ERLEC1 RPS25 APOBEC3A MPP1 RPS6 MARCKS DOCK5 NCF1 RABAC1 LAMA4 TENT5C TANK RPL4 EOLA1 NFE2L2 MTMR14 SFT2D1 LHFPL6 RPL6 ADAMTS4 RRBP1 APOA2 EIF4EBP1 NFKBIE NFIA IFITM2 NCOA4 PKIB TMEM204 THY1 AP2S1 COXFA4L2 IL10RA AK1 ZNF331 CMTM7 RPL38 ZBTB16 CARD16 RPS20 PPIC FERMT2 TNF PIK3R3 PKM GLIPR2 RPL13A RBPMS TPM1 LGALS3 ETV3 MYD88 ACTR2 CFLAR RORA SNX8 HYAL2 WWTR1 RGS2 RPS27A GRB2 NABP1 ANXA5 METRNL VEGFA PDE4DIP PCDH17 EDNRB APOLD1 FILIP1 SBDS FXYD6 ALDH2 LBH TIMP3 GSAP LRRFIP1 RPS6KA1 SELPLG DENND6B PLAC9 OTUD1 GADD45A MAGED2 COL4A2 ATP13A3 ID2 PDE4A MAP1LC3A CD151 GDI2 FNIP2 SNX10 ZBTB20 MAPKAPK3 GM2A RAB11FIP1 SNX3 REXO2 NR2F2 TGFB1I1 BATF3 RNF144B GNG11 MTUS1 CFL1 MBP RPL30 LIMS1 UACA RPL15 ANXA1 RPL37 DLC1 RGS16 MZB1 LPCAT1 TNFAIP8 HNMT ATP1B1 RPL9 PID1 EZR NR4A2 PKIG LAMTOR4 SEC62 RAMP2 PSTPIP2 SMTN MGP PPP1CB ITM2C NUCB2 NNMT ATP6V0E1
Column: Table_1.docx-4-NCF4

Genes (248): RARA BSG RANBP2 HSPA2 GZF1 ARL3 RTL8C LOXL2 ADAM17 RHOC GINM1 TCEAL8 NT5C3A SNX18 SMARCE1 UVRAG SNRPN MGST3 ECI2 KLC1 EIF3M MAP2K3 LUZP1 AAMDC PTRHD1 ATOSA ARHGEF7 PPP2R5E ADPGK TNFRSF4 TFRC SMARCC2 UPP1 UBE2J1 GFOD1 CHCHD10 SSR1 ADGRG1 DENND1B SNX29 GUCY1B1 ZNF581 ARID3A NSRP1 TEK EHMT1 POLR2J3 ZBTB43 DYNLL1 FRY ARRDC1 SRP9 YAF2 AHSA1 SHKBP1 FLNB GOLGA4 TBC1D15 MYH9 PDGFA CPB2 GRINA RSRC2 BTG2 PCMTD1 SDC2 UBA2 SPG21 SCPEP1 ZFAND2A CLNS1A APLP2 CES2 YWHAQ MASP2 YTHDF3 SURF4 DGKH BUB3 TMEM255B EMC4 SLC8B1 DIPK2A LSM4 UXT GUCY1A1 CDKN2C ETHE1 GTF2B MBD4 PPM1K FHL2 SCOC C4BPB RTN4 CERS2 LCK SHISA5 CD46 CORO1C CFB PPP1R12A SPRED1 ITIH3 GAMT ERGIC2 CCL20 EIF3F SIPA1L1 SRSF11 ATP5PF SERPING1 MID1IP1 BNIP3L GTF2I RASAL2 NDUFC1 IFT43 ACVRL1 ACE GSTA1 ITGA7 MAPKAP1 UBR1 CFAP298 GIMAP1 RNF19A OXSR1 DYNLT3 SERINC3 NDRG2 TMEM205 KMT2E PGM2L1 PHF1 BEX4 KDELR2 EIF2S3 SMDT1 TDO2 JMJD1C ANKRD28 CEMIP2 CPM TRAPPC1 ARL5B HIF1A RSL1D1 SOCS3 CCL14 ALDH1A1 HSPD1 AP3M2 JADE1 PELO SUGT1 PLCE1 POLR2F HPS1 CYLD AMZ2 FOS PRKCH GNL1 ANPEP CCSER2 LGALS3BP UBXN1 LTBP1 RBMS1 MRPS18B RSF1 CYTH2 NDRG1 NQO1 SCAMP2 LRP10 MOB2 EI24 FIS1 MYLIP NDUFB5 GIMAP6 CHMP3 MLXIPL PSMB5 ALCAM AADAC MGMT ENG DNAJC4 CSPG4 PPP1R16A PDLIM2 AQP3 TRIM56 RNF152 BAG3 ISCA1 HGSNAT CTSL N4BP2L2 KRT8 SUMO3 CLU DCP2 KIAA0040 CHST12 SMC3 FAM107A CCT3 MAPK3 CD3G GJC1 LSM14A STX4 POLR2I SYAP1 CD3E SPNS1 MRFAP1 RND1 LDLRAD4 DDR2 SLC38A2 CEBPB KNOP1 IGFBP3 RRAS VCL CCT7 NFIC ST6GALNAC6 CCDC102B VWF TFF3 DAPK3 HMGB1 NDUFS2 DPH3 PPIB GAS6 DYSF BNIP3 TMEM106B PLAAT3 BLOC1S6 ROBO4
Column: Table_1.docx-4-ITGA10

Genes (248): SLC16A3 CYTH4 RPS19 SLC8A1 TINAGL1 ESAM GAPT CASP1 BCAT1 ATP5MC2 TNFAIP3 PFN1 AKIRIN2 S100A10 RPS17 CXCL3 TGIF1 ITM2A MCL1 CD59 SLC25A19 LACC1 NOTCH2 PRKCB SDCBP FBP1 EFHD2 PGLS EMP3 ATP5F1E NAP1L1 TNFRSF1B ABRACL P2RY6 SERPINB9 RPS16 SLC43A2 RPS15A LYN SH2B3 DAPK1 FXYD5 SPTBN1 RPL32 ARHGAP30 TPP1 BLVRB PTPRC RIN3 DSTN SAMSN1 H3-3A ATP6V0B LIPA HSPA1B CELF2 ARPC2 COL4A1 TKT VCAN DRAM2 SERP1 IFI27 SPARC STXBP2 ADAM28 KCNMA1 NFIB RGS1 FAU SERPINB1 SEC11A IGFBP4 MXD1 PLCB2 EEF1B2 RAP2B MAP3K8 NFKBIA RPL35 RPL26 RPS12 CALD1 MFSD1 PTPN6 RPL14 CNN3 GCA SELENOM ARID5B DBI NAAA SPARCL1 ARPC4 KCTD12 GPX4 SLC15A3 PFKFB3 DOCK2 PTGS2 ATP2B1 BCAM EPAS1 ZNF267 ATP1B3 COL18A1 OPTN C12orf57 NPL RPL13 RPS3A S100A4 CSTB AVPI1 RPL18A RGS19 PRDX2 MGAT1 GLUL KMO SHTN1 ID3 PFDN5 RNF149 SERPINH1 RPL22 NUP214 RASSF5 RPLP1 DPEP2 SIGLEC10 RPS8 RPS23 TYMP KDM6B RHOG MT-CO1 BTK LY96 SGK1 PLSCR1 GPR65 CYRIA ADAP2 BASP1 RAB32 PRR13 LILRB1 TGFBI RPS15 GRK3 GNA13 RPL19 RPL8 HMGA1 UNC93B1 SYNE2 SMAP2 VSIR ARPC5 CCL4L2 CTSC DSE MYO9B RIPK2 MYO1F CREM RPL21 IL32 SLC11A1 MRC1 TNFAIP2 HIGD2A RPL27 CRIP2 LRRK2 ARHGAP29 DMXL2 RPLP2 PAK1 FERMT3 JPT1 RPS14 SLC25A6 RPL39 TPT1 SMS ARL4A CKLF FCGR2B IGFBP7 BID MMP19 NINJ1 TMEM106A CXCL2 FKBP11 VDR ATP6V1F RPL11 RPL29 SMCO4 SELL RASGEF1B CIITA CD302 IL1R2 GK TPM3 IFNGR1 NCKAP1L TET2 PDLIM1 MANBA ATP6V1B2 AREG SPRY1 BEX3 RBM47 SPCS2 HSPB1 FMNL1 GAS7 LIMD2 C9orf72 LGALS1 CAV2 S100B GMFG NFKB1 GPR157 TSPO CCL4 CAVIN1 INSIG1 RENBP SDS CD55 RPL23 WAS CMTM6 ASAH1 ACTB NAGK UBB RPL27A CAV1 LITAF
Column: Table_1.docx-4-ARL4C

Genes (242): MIF4GD NBN SOX17 ZNF22 ASPN RBP7 TSPAN13 NASP EID1 MECOM IQGAP1 EFHD1 LYST NMD3 CSAD MCOLN1 SNRK STAT1 GOLGB1 ACAT1 PLEKHG1 KALRN OTOA TSPAN3 MYO10 LEPROT NOP58 ACTR10 PECAM1 TGFBR3 TCEA1 PTGR1 LPP ACTA2 SERPINE2 SH3BP2 AIF1L CDC42EP4 UBE2D1 SLCO2A1 TTC28 COX4I1 MAT2A NMRK1 SYPL1 UFD1 TLE5 CLEC2D OGA TPR PON2 PAIP1 FAM114A1 MOCS2 HIBCH ITFG1 YBX1 DIPK2B AFAP1L1 KLF13 MRPL2 MRPS26 CD3D HOPX NUCKS1 APH1A MYL6B RHOH INHBB ALB GARRE1 RNF11 PAPSS2 SLC29A1 VWA1 TERF2IP RNF5 CCDC80 HDLBP STX7 PLOD1 ASXL1 HEY1 GIMAP7 ECM2 CNOT6L TUBA1B SH3PXD2A SMAGP PMEPA1 ZYX INTS6 PHF14 CDH13 TMEM14A FAM241A CIAO2A TRAPPC4 AEBP1 FOXS1 TSPAN7 ISG20 ARGLU1 SOX7 H4C3 MTRFR BDH2 IL33 BMPR2 CPPED1 MED21 BAD KLRB1 TRIP6 COMMD9 MAGEH1 FBN1 LAMA5 MRPL23 IP6K2 PXDN RNF13 ADH1B OAF EIF2AK2 AKTIP TUT4 EMC7 UBE2E2 CNKSR3 NAE1 ERP29 RASD1 PRKD2 HECW2 ENAH ATP6V1G1 CLN8 SOS1 DBNL UPF3A PLG KMT2A GPAT2 CASKIN2 ELK3 GNS GNAI2 SOX4 RB1 KLF6 SKIL PTMS SGCE HDAC7 ANO1 ECHDC2 WSB1 ADGRA2 DAD1 PNISR FYN KLHL23 DYNC2I1 CCNI TMEM233 RBP4 ERRFI1 GGT5 EDNRA AGRN ANKRD36 PDGFD CYB5A AOC3 GALNT18 ROCK2 APLNR TTR VPS29 PTPRN2 PIK3C2A RALBP1 RBM3 SCO2 AKT3 LMOD1 PITPNB PLN NFASC SOD1 SHE PSME2 EVA1C CX3CL1 TSPAN18 RNF115 PGRMC2 PLK3 TNFRSF10D MT1A WTAP MEIS2 DDX24 NRP1 ARPC5L TRIB2 MMP2 ARL15 ARHGEF17 YIPF3 MRPS31 ATP2B4 COL14A1 KLHDC8B ZFYVE21 RHOQ CSRP1 ARAP1 SPOCK2 ISCU HMCES ITIH2 CFAP20 THSD7A SLC39A7 MGLL TSHZ2 CD200 VASN COL5A2 ATP8B1 SHC1 SLC71A2 NBEAL1 RTL8A CREB5 RUNX1T1 CCN2 OXA1L BCL2L1 PGRMC1
Column: Table_1.docx-4-FAM162B

Genes (249): HIGD1B KCNK6 ZC3H12A CYB5R4 MYO6 ASS1 CFL2 C1S ANGPT2 P2RY14 MYL9 PLK2 TSC22D3 S1PR1 MDK RPS4X PLXNC1 CDC42 ACTR3 B3GNT5 RBMS3 CARHSP1 LMAN1 DAB2 AKR1A1 STAB1 RPL5 CD34 RAMP3 NAGA KANK2 RPL10A ARHGAP45 DNAJB1 NOTCH3 NUDT1 ROGDI COL1A2 PARVA EMP1 CLEC2B ARHGAP4 ISYNA1 PIK3AP1 NID1 SH3BGRL PTPRK A2M RASSF3 CDC42SE1 CALCRL MT1E SELENOW RAB7A PLAT CD47 KCNN3 TCEAL9 ADGRL4 PBXIP1 TM4SF18 PRELID1 KRT10 RPS28 DEPP1 ATP5MJ BTF3 IQGAP2 TXN GPX3 IL13RA1 SNN PODXL RPS7 SYNGR2 MYC C1R RHOB SERF2 GPCPD1 TNFRSF17 CD99 RPS21 HLA-DOB RND3 CPE MPHOSPH8 RPS5 CAPZA1 RGS5 PROS1 CTSD PDGFRB TNS1 ATP6AP2 RBFOX3 HSPA1A CFH DYNC1LI2 ADIRF HMGN1 LIMA1 TMEM47 SPTAN1 MAGI1 CCND1 RPL23A ZBTB38 LIMCH1 APRT AKAP9 ATP5MG DERL3 EIF4A2 TPM2 NOTCH4 FNBP1 RPL7A PRSS23 PLPP3 NCKAP1 H1-2 SKAP2 TXNIP TM6SF1 SUPT4H1 SMOC2 CAVIN2 EFNB2 ECSCR CRIM1 AHR ETF1 CD320 BAZ1A AP1B1 LTA4H LRRC8A GAA MT2A EPSTI1 CD27 VMA21 RBPJ DNAJB9 TMEM263 RAB13 ITGA6 EIF3E SNCG MSRB3 CDC42BPA HEG1 LGMN PPFIBP1 SLC25A5 VASP LAMC1 EGFL7 GPR4 RGS3 NACA LAMTOR1 IL6ST RDX TRMT1 ICAM1 TMEM219 FCRL5 AK3 GPRC5C GSTO1 FRZB YPEL5 ADGRF5 CDC42EP1 CTTN LAMB2 FDPS DOCK9 MAST4 MX2 TASL TCOF1 RPLP0 ECE1 STAT3 ARL8B FXYD1 PGF MALT1 SERPINI1 CSK CRYAB RAP1A SEC11C CHPF ELF1 CDH5 AQP1 STK17B PNRC1 GUK1 DLL4 FKBP9 XBP1 SRSF5 GNG5 PTPRG MFSD12 MT1X PTK2 CALM1 PTPRB SDC1 NPDC1 BRK1 RPL7 SNX2 UBC DCN LMCD1 IFITM3 ABI3 CD1D AKAP12 RPL35A ST8SIA4 EPHX1 IFNGR2 CSRP2 DNAJA1 NUPR1 FLT1 RBP1 SLC66A3 NRROS EVL EBF1 MYO1B HSP90B1 ADAMTS9 ARHGEF12 UBE2D3 NBPF14 C1orf54 TSPAN12 EIF3L PLVAP
Column: Table_1.docx-4-PRNP

Genes (243): VKORC1 IRF3 HNRNPA2B1 STING1 CEP170 SULT1A1 ZSWIM7 DPP7 TCIRG1 NOSIP NDUFC2 DYNLRB1 ITIH1 EIF4H BTG3 MAPK6 ZBTB35 ABHD5 GTF3A RAB10 MRPL17 PPDPF SLC2A6 SIGIRR DCTN3 BTF3L4 TPPP3 ZNF638 STK4 AHI1 HMGCS1 PSMD8 ACAA1 GZMA SNX5 HSPA9 UBXN4 FKBP2 IRF1 TACC1 BLOC1S2 TMEM176A C8G PLIN2 ETS2 ACSL3 QKI CEBPD POLR1D LDLR TAX1BP3 PSMD4 SEC14L1 CCDC167 HSPA6 CYP3A5 CHCHD6 LSM2 SERINC5 UGP2 FGL1 CHORDC1 NANS THOC6 CES1 EDEM1 RNF213 APOE APOM SMCHD1 FSCN1 DCTN6 ASL HP1BP3 SERPINA6 UGCG ARF4 HSPH1 CHMP5 TMEM38B TNFRSF12A EIF5B GADD45GIP1 KNG1 PTPN1 TM4SF4 OAS1 UFC1 TMEM109 WARS1 COPS8 TOM1 DPY30 C11orf58 ANGPTL3 RAB2A APOH GCSH TGM2 TCEAL4 PHACTR2 LAP3 GEM PGAP1 SLC12A2 GSN ZNF706 SQSTM1 COL1A1 REV3L STK40 THBS1 BOLA3 KRTCAP2 ARL2 TM7SF2 MDH2 MYL12B UBE2F GPATCH8 BACH1 LUC7L3 ATP6V1H SSTR2 HNRNPR CCDC82 FGFR1OP2 APOB CUX1 COMMD4 PLXDC1 CA2 KLF2 CP NDUFA5 SSR4 GCH1 CD9 NT5C TAF1D PHF20L1 NAF1 SPAG9 ROMO1 ATP6V1A CD2 TFR2 NCOA7 NRIP1 RNF167 CYSTM1 PLXND1 NDUFA12 STK38L OLA1 HNRNPA3 VTI1B CCDC12 UTRN HSD17B6 IL7R NDUFB9 AIDA BAAT APOBEC3C TCP1 GC MPC2 TBC1D9 OAT SON SLFN5 SPON2 CALHM2 HMGCS2 PARL FGB TF RIDA TMEM9B NKTR ABCD4 C12orf75 IKZF3 MED4 ANP32E CCL5 ARID4B GNAI3 CACUL1 APOC2 TMOD3 C4BPA TMCO1 TIPARP NDUFA6 SPTSSA TMEM107 TUBA1C TEX264 OCIAD1 FGA NDUFS5 WASHC4 SNRNP70 ADAM15 CREG1 PCNP RBBP7 ACAP1 RRAGA TNFSF10 PIK3R1 DPYSL2 LEAP2 EIF4E PRAP1 SMC4 CDC42EP2 ATF4 AHSG PDCD5 ORM1 SERPIND1 ETV5 NUCB1 NDUFS3 ZSWIM6 SKP1 SDSL TOR1AIP2 PXMP2 CLK1 IGF2 UQCRFS1 NSA2 POLR2K STK17A ATRX PDLIM7 BCLAF1 DYNC1I2 ZKSCAN1
Column: Table_1.docx-4-ACSL1

Genes (15): ARID5B VCAN IGFBP7 MGP CAV1 KCTD12 METRNL SPARC CCN1 TINAGL1 COL4A1 RAB31 FCER1A ID3 COL4A2
Column: Table_1.docx-5-ALOX5

Genes (15): NEXN RCAN2 PDLIM3 PLAU TP53I11 PLA2G5 PTN A4GALT TBX2 LTBP4 PAM LRRC32 DKK3 COL3A1 NES
Column: Table_1.docx-5-COL6A1

Genes (15): NOTCH3 LAMA4 AQP1 PGF NPDC1 PDGFRB PLAT ID1 COL1A2 MYL9 FRZB DCN MSRB3 ISYNA1 PRSS23
Column: Table_1.docx-5-RASSF2

Genes (15): CCDC80 CSPG4 COL5A2 SERPINE2 FOXS1 PDGFA MYO10 EDNRA LOXL2 ACTA2 ASPN AEBP1 FOS IQGAP1 PMEPA1
Column: Table_1.docx-5-GGT5

Genes (15): LBH TPM1 COL6A2 EHD2 MAP1B EGR1 PLXDC2 IGFBP5 MCAM PPP1R14A ANXA1 MFGE8 THY1 JAG1 BGN
Column: Table_1.docx-5-LGALS3

Genes (15): HEYL ELK3 FBN1 CCN2 PTPRN2 AKT3 GALNT18 COL14A1 MMP2 PDGFD PXDN AIF1L C1QTNF1 FBLIM1 ARHGEF17
Column: Table_1.docx-5-COLEC11

Genes (15): SOD3 RND3 MYH11 PBX1 HEG1 LMCD1 TAGLN EFEMP2 FSTL1 F2R GLO1 SLC44A2 C11orf96 CRISPLD2 PROCR
Column: Table_1.docx-5-SMOC2

Genes (14): TPPP3 NCOA7 THBS1 PDLIM7 KLF2 DPYSL2 FSCN1 COL1A1 KIAA0040 CALHM2 GEM STING1 SLC12A2 PLXND1
Column: Table_1.docx-5-FHL2

Genes (9): FSCN1 LGALS3 PAM ARID5B PDLIM3 DPYSL2 PDLIM7 KLF2 CSPG4
Column: Table_1.docx-6-Gene

Paper: PMC9513313
